Paper: PMC11328671 (part 5 of 5)
Gene lists read by software from the paper's tables and supplementary files (Rummagene). Names were converted to human gene symbols, whatever the organism studied; row order is not kept.

Column: jitc-12-4-s003.pdf-371-SMAP2
Genes (46): SMARCA1, SMARCA2, SMARCA4, SMARCA5, SMARCAD1, SMARCAL1, SMARCB1, SMARCC1, SMARCC2, SMARCD1, SMARCD2, SMARCD3, SMARCE1, SMC1A, SMC1B, SMC2, SMC3, SMC4, SMC5, SMC6, SMCHD1, SMCO1, SMCO2, SMCO3, SMCO4, SMCP, SMCR8, SMDT1, SMG1, SMG5, SMG6, SMG7, SMG8, SMG9, SMIM1, SMIM10, SMIM10L1, SMIM10L2A, SMIM10L2B, SMIM11, SMIM12, SMIM13, SMIM14, SMIM15, SMIM17, SMIM18

Column: jitc-12-4-s003.pdf-372-SMIM19
Genes (52): ERLN, SMIM20, SMIM21, SMIM22, SMIM23, SMIM24, SMIM3, SMIM5, SMIM7, SMIM8, SMIM9, SMKR1, SMLR1, SMN1, SMN2, SMNDC1, SMO, SMOC1, SMOC2, SMOX, SMPD1, SMPD2, SMPD3, SMPD4, SMPDL3A, SMPDL3B, SMPX, SMR3A, SMR3B, SMS, SMTN, SMTNL1, SMTNL2, SMU1, SMUG1, SMURF1, SMURF2, SMYD1, SMYD2, SMYD3, SMYD4, SMYD5, SNAI1, SNAI2, SNAI3, SNAP23, SNAP25, SNAP29, SNAP47, SNAP91, SNAPC1, UQCC5

Column: jitc-12-4-s003.pdf-380-SNORD90
Genes (44): SNPH, SNRK, SNRNP200, SNRNP25, SNRNP27, SNRNP35, SNRNP40, SNRNP48, SNRNP70, SNRPA, SNRPA1, SNRPB, SNRPB2, SNRPC, SNRPD1, SNRPD2, SNRPD3, SNRPE, SNRPF, SNRPG, SNRPN, SNTA1, SNTB1, SNTB2, SNTG1, SNTG2, SNTN, SNUPN, SNURF, SNW1, SNX1, SNX10, SNX11, SNX12, SNX13, SNX14, SNX15, SNX16, SNX17, SNX18, SNX19, SNX2, SNX20, SNX21

Column: jitc-12-4-s003.pdf-381-SNX22
Genes (53): MTCL2, MTCL3, SNX24, SNX25, SNX27, SNX29, SNX3, SNX30, SNX31, SNX32, SNX33, SNX4, SNX5, SNX6, SNX7, SNX8, SNX9, SOAT1, SOAT2, SOBP, SOCS1, SOCS2, SOCS3, SOCS4, SOCS5, SOCS6, SOCS7, SOD1, SOD2, SOD3, SOHLH1, SOHLH2, SON, SORBS1, SORBS2, SORBS3, SORCS1, SORCS2, SORCS3, SORD, SORL1, SORT1, SOS1, SOS2, SOST, SOSTDC1, SOWAHA, SOWAHB, SOWAHC, SOWAHD, SOX1, SOX10, SOX11

Column: jitc-12-4-s003.pdf-382-SOX12
Genes (50): SOX13, SOX14, SOX15, SOX17, SOX18, SOX2, SOX21, SOX3, SOX30, SOX4, SOX5, SOX6, SOX7, SOX8, SOX9, SP1, SP100, SP110, SP140, SP140L, SP2, SP3, SP4, SP5, SP6, SP7, SP8, SP9, SPA17, SPACA1, SPACA3, SPACA4, SPACA5, SPACA5B, SPACA6, SPACA7, SPAG1, SPAG11A, SPAG11B, SPAG16, SPAG17, SPAG4, SPAG5, SPAG6, SPAG7, SPAG8, SPAG9, SPAM1, SPANXA1, SPANXB1

Column: jitc-12-4-s003.pdf-383-SPANXC
Genes (49): AFG2A, AFG2B, SPANXD, SPANXN1, SPANXN2, SPANXN3, SPANXN4, SPANXN5, SPARC, SPARCL1, SPAST, SPATA1, SPATA12, SPATA13, SPATA16, SPATA17, SPATA18, SPATA19, SPATA2, SPATA20, SPATA21, SPATA22, SPATA24, SPATA25, SPATA2L, SPATA3, SPATA31A1, SPATA31A3, SPATA31A5, SPATA31A6, SPATA31A7, SPATA31C1, SPATA31C2, SPATA31D1, SPATA31D3, SPATA31D4, SPATA31E1, SPATA32, SPATA33, SPATA4, SPATA45, SPATA6, SPATA6L, SPATA7, SPATA9, SPATC1, SPATC1L, SPATS1, SPATS2

Column: jitc-12-4-s003.pdf-385-SPINT2
Genes (54): SPINT3, SPINT4, SPIRE1, SPIRE2, SPN, SPNS1, SPNS2, SPNS3, SPO11, SPOCD1, SPOCK1, SPOCK2, SPOCK3, SPON1, SPON2, SPOP, SPOPL, SPP1, SPP2, SPPL2A, SPPL2B, SPPL2C, SPPL3, SPR, SPRED1, SPRED2, SPRED3, SPRN, SPRR1A, SPRR1B, SPRR2A, SPRR2B, SPRR2D, SPRR2E, SPRR2F, SPRR2G, SPRR3, SPRR4, SPRTN, SPRY1, SPRY2, SPRY3, SPRY4, SPRYD3, SPRYD4, SPRYD7, SPSB1, SPSB2, SPSB3, SPSB4, SPTA1, SPTAN1, SPTB, SPTBN1

Column: jitc-12-4-s003.pdf-386-SPTBN2
Genes (51): MISFA, SPTBN4, SPTBN5, SPTLC1, SPTLC2, SPTLC3, SPTSSA, SPTSSB, SPTY2D1, SPX, SPZ1, SQLE, SQOR, SQSTM1, SRA1, SRBD1, SRC, SRCAP, SRCIN1, SRD5A1, SRD5A2, SRD5A3, SREBF1, SREBF2, SREK1, SREK1IP1, SRF, SRFBP1, SRGAP1, SRGAP2, SRGAP2B, SRGAP2C, SRGAP3, SRGN, SRI, SRL, SRM, SRMS, SRP14, SRP19, SRP54, SRP68, SRP72, SRP9, SRPK1, SRPK2, SRPK3, SRPRA, SRPRB, SRPX, SRPX2

Column: jitc-12-4-s003.pdf-387-SRR
Genes (51): ITPRID2, SRRD, SRRM1, SRRM2, SRRM3, SRRM4, SRRM5, SRRT, SRSF1, SRSF10, SRSF11, SRSF12, SRSF2, SRSF3, SRSF4, SRSF5, SRSF6, SRSF7, SRSF8, SRSF9, SRXN1, SRY, SS18, SS18L1, SS18L2, SSB, SSBP1, SSBP2, SSBP3, SSBP4, SSC4D, SSC5D, SSH1, SSH2, SSH3, SSMEM1, SSNA1, SSPN, SSR1, SSR2, SSR3, SSR4, SSRP1, SST, SSTR1, SSTR2, SSTR3, SSTR4, SSTR5, SSU72, ZNRD2

Column: jitc-12-4-s003.pdf-388-SSUH2
Genes (43): DENND2B, SSX1, SSX2, SSX2B, SSX2IP, SSX3, SSX4, SSX4B, SSX5, SSX7, ST13, ST14, ST18, ST20-MTHFS, ST3GAL1, ST3GAL2, ST3GAL3, ST3GAL4, ST3GAL5, ST3GAL6, ST6GAL1, ST6GAL2, ST6GALNAC1, ST6GALNAC2, ST6GALNAC3, ST6GALNAC4, ST6GALNAC5, ST6GALNAC6, ST7, ST7L, ST8SIA1, ST8SIA2, ST8SIA3, ST8SIA4, ST8SIA5, ST8SIA6, STAB1, STAB2, STAC, STAC2, STAC3, STAG1, STAG2

Column: jitc-12-4-s003.pdf-390-STK17A
Genes (54): STK17B, STK24, STK25, STK26, STK3, STK31, STK32A, STK32B, STK32C, STK33, STK35, STK36, STK38, STK38L, STK39, STK4, STK40, STKLD1, STMN1, STMN2, STMN3, STMN4, STMND1, STOM, STOML1, STOML2, STOML3, STON1, STON1-GTF2A1L, STON2, STOX1, STOX2, STPG1, STPG2, STRA6, STRA8, STRADA, STRADB, STRAP, STRBP, STRC, STRIP1, STRIP2, STRN, STRN3, STRN4, STS, STT3A, STT3B, STUB1, STX10, STX11, STX12, WHR1

Column: jitc-12-4-s003.pdf-391-STX16
Genes (48): STX17, STX18, STX19, STX1A, STX1B, STX2, STX3, STX4, STX5, STX6, STX7, STX8, STXBP1, STXBP2, STXBP3, STXBP4, STXBP5, STXBP5L, STXBP6, STYK1, STYX, STYXL1, SUB1, SUCLA2, SUCLG1, SUCLG2, SUCNR1, SUCO, SUDS3, SUFU, SUGCT, SUGP1, SUGP2, SUGT1, SULF1, SULF2, SULT1A1, SULT1A2, SULT1A3, SULT1A4, SULT1B1, SULT1C2, SULT1C3, SULT1C4, SULT1E1, SULT2A1, SULT2B1, SULT4A1

Column: jitc-12-4-s003.pdf-392-SULT6B1
Genes (52): KMT5B, KMT5C, SUMF1, SUMF2, SUMO1, SUMO2, SUMO3, SUMO4, SUN1, SUN2, SUN3, SUN5, SUOX, SUPT16H, SUPT20H, SUPT20HL1, SUPT20HL2, SUPT3H, SUPT4H1, SUPT5H, SUPT6H, SUPT7L, SUPV3L1, SURF1, SURF2, SURF4, SURF6, SUSD1, SUSD2, SUSD3, SUSD4, SUSD5, SUSD6, SUV39H1, SUV39H2, SUZ12, SV2A, SV2B, SV2C, SVBP, SVEP1, SVIL, SVIP, SVOP, SVOPL, SWAP70, SWI5, SWSAP1, SWT1, SYAP1, SYBU, SYCE1

Column: jitc-12-4-s003.pdf-394-SYT2
Genes (55): SYT3, SYT4, SYT5, SYT6, SYT7, SYT8, SYT9, SYTL1, SYTL2, SYTL3, SYTL4, SYTL5, SYVN1, SZRD1, SZT2, TAAR1, TAAR2, TAAR5, TAAR6, TAAR8, TAAR9, TAB1, TAB2, TAB3, TAC1, TAC3, TAC4, TACC1, TACC2, TACC3, TACO1, TACR1, TACR2, TACR3, TACSTD2, TADA1, TADA2A, TADA2B, TADA3, TAF1, TAF10, TAF11, TAF12, TAF13, TAF15, TAF1A, TAF1B, TAF1C, TAF1D, TAF1L, TAF2, TAF3, TAF4, TAF4B, TBXT

Column: jitc-12-4-s003.pdf-395-TAF5
Genes (55): TAF5L, TAF6, TAF6L, TAF7, TAF7L, TAF8, TAF9, TAF9B, TAGAP, TAGLN, TAGLN2, TAGLN3, TAL1, TAL2, TALDO1, TAMM41, TANC1, TANC2, TANGO2, TANGO6, TANK, TAOK1, TAOK2, TAOK3, TAP1, TAP2, TAPBP, TAPBPL, TAPT1, TARBP1, TARBP2, TARDBP, TARM1, TARP, TARS1, TARS2, TARS3, TAS1R1, TAS1R2, TAS1R3, TAS2R1, TAS2R10, TAS2R13, TAS2R14, TAS2R16, TAS2R19, TAS2R20, TAS2R3, TAS2R30, TAS2R31, TAS2R38, TAS2R39, TAS2R4, TAS2R40, TAS2R41

Column: jitc-12-4-s003.pdf-397-TBC1D8
Genes (53): FASTKD4, FYRD1, TBC1D8B, TBC1D9, TBC1D9B, TBCA, TBCB, TBCC, TBCCD1, TBCD, TBCE, TBCEL, TBCK, TBK1, TBKBP1, TBL1X, TBL1XR1, TBL1Y, TBL2, TBL3, TBP, TBPL1, TBPL2, TBR1, TBX1, TBX10, TBX15, TBX18, TBX19, TBX2, TBX20, TBX21, TBX22, TBX3, TBX4, TBX5, TBX6, TBXA2R, TBXAS1, TC2N, TCAF1, TCAF2, TCAIM, TCAP, TCEA1, TCEA2, TCEA3, TCEAL1, TCEAL2, TCEAL3, TCEAL4, TCEAL5, TCEAL6

Column: jitc-12-4-s003.pdf-398-TCEAL7
Genes (48): DRC5, DYNLT2, DYNLT2B, DYNLT4, DYNLT5, ELOA, ELOA2, ELOB, ELOC, TCEAL8, TCEANC, TCEANC2, TCERG1, TCERG1L, TCF12, TCF15, TCF19, TCF20, TCF21, TCF23, TCF24, TCF25, TCF3, TCF4, TCF7, TCF7L1, TCF7L2, TCFL5, TCHH, TCHHL1, TCHP, TCIRG1, TCL1A, TCL1B, TCN1, TCN2, TCOF1, TCP1, TCP10L, TCP11, TCP11L1, TCP11L2, TCP11X2, TCTA, TCTN1, TCTN2, TCTN3, TDG

Column: jitc-12-4-s003.pdf-399-TDGF1
Genes (51): CRIPTO3, SPMIP8, TDO2, TDP1, TDP2, TDRD1, TDRD10, TDRD12, TDRD15, TDRD3, TDRD5, TDRD6, TDRD7, TDRD9, TDRKH, TDRP, TEAD1, TEAD2, TEAD3, TEAD4, TEC, TECPR1, TECPR2, TECR, TECRL, TECTA, TECTB, TEDDM1, TEF, TEFM, TEK, TEKT1, TEKT2, TEKT3, TEKT4, TEKT5, TELO2, TEN1, TENM1, TENM2, TENM3, TENM4, TEP1, TERF1, TERF2, TERF2IP, TERT, TES, TESC, TESK1, TESK2

Column: jitc-12-4-s003.pdf-400-TESPA1
Genes (50): CATSPERZ, CIMIP4, SPMIP10, SPMIP9, TET1, TET2, TET3, TEX10, TEX101, TEX11, TEX12, TEX13A, TEX13B, TEX14, TEX15, TEX19, TEX2, TEX22, TEX26, TEX261, TEX264, TEX28, TEX29, TEX30, TEX35, TEX36, TEX38, TEX9, TF, TFAM, TFAP2A, TFAP2B, TFAP2C, TFAP2D, TFAP2E, TFAP4, TFB1M, TFB2M, TFCP2, TFCP2L1, TFDP1, TFDP2, TFDP3, TFE3, TFEB, TFEC, TFF1, TFF2, TFF3, TFG

Column: jitc-12-4-s003.pdf-401-TFIP11
Genes (50): TFPI, TFPI2, TFPT, TFR2, TFRC, TG, TGDS, TGFA, TGFB1, TGFB1I1, TGFB2, TGFB3, TGFBI, TGFBR1, TGFBR2, TGFBR3, TGFBR3L, TGFBRAP1, TGIF1, TGIF2, TGIF2-RAB5IF, TGIF2LX, TGIF2LY, TGM1, TGM2, TGM3, TGM4, TGM5, TGM6, TGM7, TGOLN2, TGS1, TH, THADA, THAP1, THAP10, THAP11, THAP2, THAP3, THAP4, THAP5, THAP6, THAP7, THAP8, THAP9, THBD, THBS1, THBS2, THBS3, THBS4

Column: jitc-12-4-s003.pdf-402-THCAT158
Genes (49): MYO18A, SPMAP2, SPMAP2L, THEM4, THEM5, THEM6, THEMIS, THEMIS2, THG1L, THNSL1, THNSL2, THOC1, THOC2, THOC3, THOC5, THOC6, THOC7, THOP1, THPO, THRA, THRAP3, THRB, THRSP, THSD1, THSD4, THSD7A, THSD7B, THTPA, THUMPD1, THUMPD2, THUMPD3, THY1, THYN1, TIA1, TIAL1, TIAM1, TIAM2, TICAM1, TICAM2, TICRR, TIE1, TIFA, TIFAB, TIGAR, TIGD1, TIGD2, TIGD3, TIGD4, TIGD5

Column: jitc-12-4-s003.pdf-403-TIGD6
Genes (55): MEAK7, TIGD7, TIGIT, TIMD4, TIMELESS, TIMM10, TIMM10B, TIMM13, TIMM17A, TIMM17B, TIMM21, TIMM22, TIMM23, TIMM23B, TIMM44, TIMM50, TIMM8A, TIMM8B, TIMM9, TIMMDC1, TIMP1, TIMP2, TIMP3, TIMP4, TINAG, TINAGL1, TINCR, TINF2, TIPARP, TIPIN, TIPRL, TIRAP, TJAP1, TJP1, TJP2, TJP3, TK1, TK2, TKFC, TKT, TKTL1, TKTL2, TLCD1, TLCD2, TLDC2, TLE1, TLE2, TLE3, TLE4, TLE6, TLK1, TLK2, TLL1, TLL2, TLN1

Column: jitc-12-4-s003.pdf-406-TMEM136
Genes (53): LDAF1, SLC68A1, SMIM43, STING1, TMEM138, TMEM139, TMEM140, TMEM141, TMEM143, TMEM144, TMEM145, TMEM147, TMEM14A, TMEM14B, TMEM14C, TMEM150A, TMEM150B, TMEM150C, TMEM151A, TMEM151B, TMEM154, TMEM156, TMEM158, TMEM160, TMEM161A, TMEM161B, TMEM163, TMEM164, TMEM165, TMEM167A, TMEM167B, TMEM168, TMEM169, TMEM17, TMEM170A, TMEM170B, TMEM171, TMEM174, TMEM175, TMEM176A, TMEM176B, TMEM177, TMEM178A, TMEM178B, TMEM179, TMEM179B, TMEM18, TMEM181, TMEM182, TMEM183A, TMEM184A, TMEM184B, TMEM184C

Column: jitc-12-4-s003.pdf-409-TMEM51-AS1
Genes (52): MACO1, MYMK, PGAP6, PIP4P1, PIP4P2, TLCD4, TLCD4-RWDD3, TMEM278, TMEM52, TMEM52B, TMEM53, TMEM54, TMEM59, TMEM59L, TMEM60, TMEM61, TMEM62, TMEM63A, TMEM63B, TMEM63C, TMEM64, TMEM65, TMEM67, TMEM68, TMEM69, TMEM70, TMEM71, TMEM72, TMEM74, TMEM74B, TMEM79, TMEM80, TMEM81, TMEM82, TMEM86A, TMEM86B, TMEM87A, TMEM87B, TMEM88, TMEM89, TMEM8B, TMEM9, TMEM91, TMEM92, TMEM95, TMEM97, TMEM98, TMEM9B, TMF1, TMIE, TMIGD1, TMIGD2

Column: jitc-12-4-s003.pdf-412-TNRC18P1
Genes (50): TMC6, TNRC6A, TNRC6B, TNRC6C, TNS1, TNS2, TNS3, TNS4, TNXB, TOB1, TOB2, TOE1, TOLLIP, TOM1, TOM1L1, TOM1L2, TOMM20, TOMM20L, TOMM22, TOMM34, TOMM40, TOMM40L, TOMM5, TOMM6, TOMM7, TOMM70, TONSL, TOP1, TOP1MT, TOP2A, TOP2B, TOP3A, TOP3B, TOPAZ1, TOPBP1, TOPORS, TOR1A, TOR1AIP1, TOR1AIP2, TOR1B, TOR2A, TOR3A, TOR4A, TOX, TOX2, TOX3, TOX4, TP53, TP53AIP1, TZMP1

Column: jitc-12-4-s003.pdf-413-TP53BP1
Genes (49): TP53BP2, TP53I11, TP53I13, TP53I3, TP53INP1, TP53INP2, TP53RK, TP53TG3, TP53TG3B, TP53TG3C, TP53TG3D, TP53TG5, TP63, TP73, TPBG, TPBGL, TPCN1, TPCN2, TPD52, TPD52L1, TPD52L2, TPD52L3, TPGS1, TPGS2, TPH1, TPH2, TPI1, TPK1, TPM1, TPM2, TPM3, TPM4, TPMT, TPO, TPP1, TPP2, TPPP, TPPP2, TPPP3, TPR, TPRA1, TPRG1, TPRG1L, TPRKB, TPRN, TPRX1, TPSAB1, TPSB2, TPSD1

Column: jitc-12-4-s003.pdf-414-TPSG1
Genes (49): IFT54, TPST1, TPST2, TPT1, TPTE, TPTE2, TPX2, TRA2A, TRA2B, TRABD, TRABD2A, TRABD2B, TRADD, TRAF1, TRAF2, TRAF3, TRAF3IP2, TRAF3IP3, TRAF4, TRAF5, TRAF6, TRAF7, TRAFD1, TRAIP, TRAK1, TRAK2, TRAM1, TRAM1L1, TRAM2, TRANK1, TRAP1, TRAPPC1, TRAPPC10, TRAPPC11, TRAPPC12, TRAPPC13, TRAPPC2, TRAPPC2B, TRAPPC2L, TRAPPC3, TRAPPC3L, TRAPPC4, TRAPPC5, TRAPPC6A, TRAPPC6B, TRAPPC8, TRAPPC9, TRAT1, TRDMT1

Column: jitc-12-4-s003.pdf-415-TRDN
Genes (50): TREH, TREM1, TREM2, TREML1, TREML2, TREML4, TRERF1, TREX1, TREX2, TRH, TRHDE, TRHR, TRIAP1, TRIB1, TRIB2, TRIB3, TRIL, TRIM10, TRIM11, TRIM13, TRIM14, TRIM15, TRIM16, TRIM17, TRIM2, TRIM21, TRIM22, TRIM23, TRIM24, TRIM25, TRIM26, TRIM27, TRIM28, TRIM29, TRIM3, TRIM31, TRIM32, TRIM33, TRIM34, TRIM35, TRIM36, TRIM37, TRIM38, TRIM39, TRIM39-RPP21, TRIM4, TRIM40, TRIM41, TRIM42, TRIM43

Column: jitc-12-4-s003.pdf-416-TRIM43B
Genes (54): TRIM44, TRIM45, TRIM46, TRIM47, TRIM48, TRIM49, TRIM49B, TRIM49C, TRIM49D1, TRIM49D2, TRIM5, TRIM50, TRIM51, TRIM52, TRIM54, TRIM55, TRIM56, TRIM58, TRIM59, TRIM6, TRIM6-TRIM34, TRIM60, TRIM61, TRIM62, TRIM63, TRIM64, TRIM64B, TRIM64C, TRIM65, TRIM66, TRIM67, TRIM68, TRIM69, TRIM7, TRIM71, TRIM72, TRIM73, TRIM74, TRIM77, TRIM8, TRIM9, TRIML1, TRIML2, TRIO, TRIOBP, TRIP10, TRIP11, TRIP12, TRIP13, TRIP4, TRIP6, TRIQK, TRIT1, TRMT1

Column: jitc-12-4-s003.pdf-417-TRMT10A
Genes (53): RO60, TRMT10B, TRMT10C, TRMT11, TRMT112, TRMT13, TRMT1L, TRMT2A, TRMT2B, TRMT44, TRMT5, TRMT6, TRMT61A, TRMT61B, TRMU, TRNAU1AP, TRNP1, TRNT1, TRO, TROAP, TRPA1, TRPC1, TRPC3, TRPC4, TRPC4AP, TRPC5, TRPC5OS, TRPC6, TRPC7, TRPM1, TRPM2, TRPM3, TRPM4, TRPM5, TRPM6, TRPM7, TRPM8, TRPS1, TRPT1, TRPV1, TRPV2, TRPV3, TRPV4, TRPV5, TRPV6, TRRAP, TRUB1, TRUB2, TSACC, TSC1, TSC2, TSC22D1, TYW2

Column: jitc-12-4-s003.pdf-418-TSC22D2
Genes (51): TSC22D3, TSC22D4, TSEN15, TSEN2, TSEN34, TSEN54, TSFM, TSG101, TSGA10, TSGA10IP, TSGA13, TSHB, TSHR, TSHZ1, TSHZ2, TSHZ3, TSKS, TSKU, TSLP, TSN, TSNARE1, TSNAX, TSNAXIP1, TSPAN1, TSPAN10, TSPAN11, TSPAN12, TSPAN13, TSPAN14, TSPAN15, TSPAN16, TSPAN17, TSPAN18, TSPAN19, TSPAN2, TSPAN3, TSPAN31, TSPAN32, TSPAN33, TSPAN4, TSPAN5, TSPAN6, TSPAN7, TSPAN8, TSPAN9, TSPEAR, TSPO, TSPO2, TSPY1, TSPY10, TSPY2

Column: jitc-12-4-s003.pdf-419-TSPY26P
Genes (52): EIPR1, GFUS, IFT56, IFT70A, ODAD4, SKIC3, TSPY3, TSPY4, TSPY8, TSPYL1, TSPYL2, TSPYL4, TSPYL5, TSPYL6, TSR1, TSR2, TSR3, TSSC4, TSSK1B, TSSK2, TSSK3, TSSK4, TSSK6, TST, TSTD1, TSTD2, TTBK1, TTBK2, TTC1, TTC12, TTC13, TTC14, TTC16, TTC17, TTC19, TTC21A, TTC21B, TTC22, TTC23, TTC23L, TTC24, TTC27, TTC28, TTC29, TTC3, TTC31, TTC32, TTC33, TTC34, TTC36, TTC38, TTC39A

Column: jitc-12-4-s003.pdf-420-TTC39A-AS1
Genes (33): TTC39B, TTC39C, TTC4, TTC5, TTC6, TTC7A, TTC7B, TTC8, TTC9, TTC9B, TTC9C, TTF1, TTF2, TTI1, TTI2, TTK, TTL, TTLL1, TTLL10, TTLL11, TTLL12, TTLL13, TTLL2, TTLL3, TTLL4, TTLL5, TTLL6, TTLL7, TTLL9, TTN, TTPA, TTPAL, TTR

Column: jitc-12-4-s003.pdf-421-TTTY5
Genes (45): TRARG1, TTYH1, TTYH2, TTYH3, TUB, TUBA1A, TUBA1B, TUBA1C, TUBA3C, TUBA3D, TUBA3E, TUBA4A, TUBA4B, TUBA8, TUBAL3, TUBB, TUBB1, TUBB2A, TUBB2B, TUBB3, TUBB4A, TUBB4B, TUBB6, TUBB8, TUBD1, TUBE1, TUBG1, TUBG2, TUBGCP2, TUBGCP3, TUBGCP4, TUBGCP5, TUBGCP6, TUFM, TUFT1, TUG1, TULP1, TULP2, TULP3, TULP4, TUNAR, TUSC1, TUSC2, TUSC3, TUT1

Column: jitc-12-4-s003.pdf-422-TVP23A
Genes (52): POLR1F, TVP23B, TVP23C, TVP23C-CDRT4, TWF1, TWF2, TWIST1, TWIST2, TWSG1, TXK, TXLNA, TXLNB, TXLNG, TXN, TXN2, TXNDC11, TXNDC12, TXNDC15, TXNDC16, TXNDC17, TXNDC2, TXNDC5, TXNDC8, TXNDC9, TXNIP, TXNL1, TXNL4A, TXNL4B, TXNRD1, TXNRD2, TXNRD3, TYK2, TYMP, TYMS, TYR, TYRO3, TYROBP, TYRP1, TYSND1, TYW1, TYW1B, TYW3, TYW5, U2AF1, U2AF1L4, U2AF2, U2SURP, UACA, UAP1, UAP1L1, UBA1, UBA2

Column: jitc-12-4-s003.pdf-423-UBA3
Genes (46): UBA5, UBA52, UBA6, UBA7, UBAC1, UBAC2, UBALD1, UBALD2, UBAP1, UBAP1L, UBAP2, UBAP2L, UBASH3A, UBASH3B, UBB, UBC, UBD, UBE2A, UBE2B, UBE2C, UBE2D1, UBE2D2, UBE2D3, UBE2D4, UBE2E1, UBE2E2, UBE2E3, UBE2F, UBE2G1, UBE2G2, UBE2H, UBE2I, UBE2J1, UBE2J2, UBE2K, UBE2L3, UBE2L6, UBE2M, UBE2N, UBE2NL, UBE2O, UBE2Q1, UBE2Q2, UBE2QL1, UBE2R2, UBE2S

Column: jitc-12-4-s003.pdf-424-UBE2T
Genes (52): PLA2G2C, UBE2U, UBE2V1, UBE2V2, UBE2W, UBE2Z, UBE3A, UBE3B, UBE3C, UBE3D, UBE4A, UBE4B, UBFD1, UBIAD1, UBL3, UBL4A, UBL4B, UBL5, UBL7, UBLCP1, UBN1, UBN2, UBOX5, UBP1, UBQLN1, UBQLN2, UBQLN3, UBQLN4, UBQLNL, UBR1, UBR2, UBR3, UBR4, UBR5, UBR7, UBTD1, UBTD2, UBTF, UBTFL1, UBXN1, UBXN10, UBXN11, UBXN2A, UBXN2B, UBXN4, UBXN6, UBXN7, UBXN8, UCHL1, UCHL3, UCHL5, UCK1

Column: jitc-12-4-s003.pdf-425-UCK2
Genes (55): BLTP3A, BLTP3B, NKAIN3, UCKL1, UCMA, UCN, UCN2, UCN3, UCP1, UCP2, UCP3, UEVLD, UFC1, UFD1, UFL1, UFM1, UFSP1, UFSP2, UGCG, UGDH, UGGT1, UGGT2, UGP2, UGT1A1, UGT1A10, UGT1A3, UGT1A4, UGT1A5, UGT1A6, UGT1A7, UGT1A8, UGT1A9, UGT2A1, UGT2A2, UGT2A3, UGT2B10, UGT2B11, UGT2B15, UGT2B17, UGT2B28, UGT2B4, UGT2B7, UGT3A1, UGT3A2, UGT8, UHMK1, UHRF1, UHRF2, UIMC1, ULBP1, ULBP2, ULBP3, ULK1, ULK2, ULK3

Column: jitc-12-4-s003.pdf-426-ULK4
Genes (49): UMAD1, UMOD, UMODL1, UMPS, UNC119, UNC119B, UNC13A, UNC13B, UNC13C, UNC13D, UNC45A, UNC45B, UNC50, UNC5A, UNC5B, UNC5C, UNC5CL, UNC5D, UNC79, UNC80, UNC93A, UNC93B1, UNCX, UNG, UNK, UNKL, UPB1, UPF1, UPF2, UPF3A, UPF3B, UPK1A, UPK1B, UPK2, UPK3A, UPK3B, UPK3BL1, UPP1, UPP2, UPRT, UQCC1, UQCC2, UQCC3, UQCR10, UQCR11, UQCRB, UQCRC1, UQCRC2, UQCRFS1

Column: jitc-12-4-s003.pdf-428-USP17L9P
Genes (49): USP18, USP19, USP2, USP20, USP21, USP22, USP24, USP25, USP26, USP27X, USP28, USP29, USP3, USP30, USP31, USP32, USP33, USP34, USP35, USP36, USP37, USP38, USP39, USP4, USP40, USP42, USP43, USP44, USP45, USP46, USP47, USP48, USP49, USP5, USP50, USP51, USP53, USP54, USP6, USP6NL, USP7, USP8, USP9X, USP9Y, USPL1, UST, UTF1, UTP11, UTP14A

Column: jitc-12-4-s003.pdf-429-UTP14C
Genes (54): UTP15, UTP18, UTP20, UTP23, UTP3, UTP6, UTRN, UTS2, UTS2B, UTS2R, UTY, UVRAG, UVSSA, UXS1, UXT, VAC14, VAMP1, VAMP2, VAMP3, VAMP4, VAMP5, VAMP7, VAMP8, VANGL1, VANGL2, VAPA, VAPB, VARS1, VARS2, VASH1, VASH2, VASN, VASP, VAT1, VAT1L, VAV1, VAV2, VAV3, VAX1, VAX2, VBP1, VCAM1, VCAN, VCL, VCP, VCPIP1, VCPKMT, VCX, VCX2, VCX3A, VCX3B, VCY, VCY1B, VDAC1

Column: jitc-12-4-s003.pdf-430-VDAC2
Genes (49): DCAF1, SELENOS, VDAC3, VDR, VEGFA, VEGFB, VEGFC, VENTX, VEPH1, VEZF1, VEZT, VGF, VGLL1, VGLL2, VGLL3, VGLL4, VHL, VHLL, VIL1, VILL, VIM, VIP, VIPAS39, VIPR1, VIPR2, VIT, VKORC1, VKORC1L1, VLDLR, VMA21, VMAC, VMO1, VMP1, VN1R1, VN1R2, VN1R4, VN1R5, VNN1, VNN2, VOPP1, VPREB1, VPREB3, VPS11, VPS13A, VPS13B, VPS13C, VPS13D, VPS16, VPS18

Column: jitc-12-4-s003.pdf-431-VPS25
Genes (51): VPS26A, VPS26B, VPS28, VPS29, VPS33A, VPS33B, VPS35, VPS36, VPS37A, VPS37B, VPS37C, VPS37D, VPS39, VPS41, VPS45, VPS4A, VPS4B, VPS50, VPS51, VPS52, VPS53, VPS54, VPS72, VPS8, VPS9D1, VRK1, VRK2, VRK3, VRTN, VSIG1, VSIG10, VSIG10L, VSIG2, VSIG4, VSIG8, VSNL1, VSTM1, VSTM2A, VSTM2B, VSTM2L, VSTM4, VSTM5, VSX1, VSX2, VTA1, VTCN1, VTI1A, VTI1B, VTN, VWA1, VWA2

Column: jitc-12-4-s003.pdf-432-VWA3A
Genes (45): BUD23, GALNT17, INTS14, METTL27, RCC1L, TCEAL9, TMEM270, VWA3B, VWA5A, VWA5B1, VWA5B2, VWA7, VWA8, VWC2, VWC2L, VWCE, VWDE, VWF, WAC, WAPL, WARS1, WARS2, WAS, WASF1, WASF2, WASF3, WASHC1, WASL, WBP1, WBP11, WBP1L, WBP2, WBP2NL, WBP4, WDFY1, WDFY2, WDFY3, WDFY4, WDHD1, WDPCP, WDR1, WDR11, WDR12, WDR13, WDR17

Column: jitc-12-4-s003.pdf-433-WDR18
Genes (56): CFAP251, DNAI3, DNAI4, DYNC2I1, DYNC2I2, SKIC8, WDR19, WDR20, WDR24, WDR25, WDR26, WDR27, WDR3, WDR31, WDR33, WDR35, WDR36, WDR37, WDR38, WDR4, WDR41, WDR43, WDR44, WDR45, WDR45B, WDR46, WDR47, WDR48, WDR49, WDR5, WDR53, WDR54, WDR55, WDR59, WDR5B, WDR6, WDR62, WDR64, WDR7, WDR70, WDR72, WDR73, WDR74, WDR75, WDR76, WDR77, WDR81, WDR82, WDR83, WDR83OS, WDR86, WDR87, WDR88, WDR89, WDR90, WDR91

Column: jitc-12-4-s003.pdf-434-WDR92
Genes (51): CCN4, CCN5, CCN6, NSD2, NSD3, NTAQ1, PYM1, WDR93, WDSUB1, WDTC1, WEE1, WEE2, WFDC1, WFDC10A, WFDC10B, WFDC11, WFDC12, WFDC13, WFDC2, WFDC3, WFDC5, WFDC6, WFDC8, WFDC9, WFIKKN1, WFIKKN2, WFS1, WHAMM, WIF1, WIPF1, WIPF2, WIPF3, WIPI1, WIPI2, WIZ, WLS, WNK1, WNK2, WNK3, WNK4, WNT1, WNT10A, WNT10B, WNT11, WNT16, WNT2, WNT2B, WNT3, WNT3A, WNT4, WNT5A

Column: jitc-12-4-s003.pdf-435-WNT5B
Genes (46): GET1, RAB6D, WNT6, WNT7A, WNT7B, WNT8A, WNT8B, WNT9A, WNT9B, WRAP53, WRAP73, WRN, WRNIP1, WSB1, WSB2, WSCD1, WSCD2, WT1, WTAP, WTIP, WWC1, WWC2, WWC3, WWOX, WWP1, WWP2, WWTR1, XAB2, XAF1, XAGE1B, XAGE2, XAGE3, XAGE5, XBP1, XCL1, XCL2, XCR1, XDH, XG, XIAP, XIRP1, XIRP2, XK, XKR3, XKR4, XKR5

Column: jitc-12-4-s003.pdf-436-XKR6
Genes (48): ATP23, XKR7, XKR8, XKR9, XKRX, XPA, XPC, XPNPEP1, XPNPEP2, XPNPEP3, XPO1, XPO4, XPO5, XPO6, XPO7, XPOT, XPR1, XRCC1, XRCC2, XRCC3, XRCC4, XRCC5, XRCC6, XRN1, XRN2, XRRA1, XXYLT1, XYLB, XYLT1, XYLT2, YAE1, YAF2, YAP1, YARS1, YARS2, YBEY, YBX1, YBX2, YBX3, YDJC, YEATS2, YEATS4, YES1, YIF1A, YIF1B, YIPF1, YIPF2, YIPF3

Column: jitc-12-4-s003.pdf-437-YIPF4
Genes (49): LDB3, MAP3K20, PTGR3, SCAND3, YIPF5, YIPF6, YIPF7, YJEFN3, YKT6, YLPM1, YME1L1, YOD1, YPEL1, YPEL2, YPEL3, YPEL4, YPEL5, YRDC, YTHDC1, YTHDC2, YTHDF1, YTHDF2, YTHDF3, YWHAB, YWHAE, YWHAG, YWHAH, YWHAQ, YWHAZ, YY1, YY1AP1, YY2, ZACN, ZAN, ZAP70, ZAR1, ZAR1L, ZBBX, ZBED1, ZBED2, ZBED3, ZBED4, ZBED5, ZBED6, ZBED8, ZBP1, ZBTB1, ZBTB10, ZBTB11

Column: jitc-12-4-s003.pdf-438-ZBTB12
Genes (53): TSLIG1, ZBTB14, ZBTB16, ZBTB17, ZBTB18, ZBTB2, ZBTB20, ZBTB21, ZBTB22, ZBTB24, ZBTB25, ZBTB26, ZBTB3, ZBTB32, ZBTB33, ZBTB34, ZBTB37, ZBTB38, ZBTB39, ZBTB4, ZBTB40, ZBTB41, ZBTB42, ZBTB43, ZBTB44, ZBTB45, ZBTB46, ZBTB47, ZBTB48, ZBTB49, ZBTB5, ZBTB6, ZBTB7A, ZBTB7B, ZBTB7C, ZBTB8A, ZBTB8B, ZBTB9, ZC2HC1A, ZC2HC1B, ZC2HC1C, ZC3H10, ZC3H11A, ZC3H12A, ZC3H12B, ZC3H12C, ZC3H12D, ZC3H13, ZC3H14, ZC3H15, ZC3H18, ZC3H3, ZC3H4

Column: jitc-12-4-s003.pdf-439-ZC3H6
Genes (54): RTL3, RTL4, TUT4, TUT7, ZC3H7A, ZC3H7B, ZC3H8, ZC3HAV1, ZC3HAV1L, ZC3HC1, ZC4H2, ZCCHC10, ZCCHC12, ZCCHC13, ZCCHC14, ZCCHC17, ZCCHC18, ZCCHC2, ZCCHC24, ZCCHC3, ZCCHC4, ZCCHC7, ZCCHC8, ZCCHC9, ZCRB1, ZCWPW1, ZCWPW2, ZDBF2, ZDHHC1, ZDHHC11, ZDHHC12, ZDHHC13, ZDHHC14, ZDHHC15, ZDHHC16, ZDHHC17, ZDHHC18, ZDHHC19, ZDHHC2, ZDHHC20, ZDHHC21, ZDHHC22, ZDHHC23, ZDHHC24, ZDHHC3, ZDHHC4, ZDHHC5, ZDHHC6, ZDHHC7, ZDHHC8, ZDHHC9, ZEB1, ZEB2, ZER1

Column: jitc-12-4-s003.pdf-440-ZFAND1
Genes (51): ZFAND2A, ZFAND2B, ZFAND3, ZFAND4, ZFAND5, ZFAND6, ZFAT, ZFC3H1, ZFHX2, ZFHX3, ZFHX4, ZFP1, ZFP14, ZFP2, ZFP28, ZFP3, ZFP30, ZFP36, ZFP36L1, ZFP36L2, ZFP37, ZFP41, ZFP42, ZFP57, ZFP62, ZFP64, ZFP69, ZFP69B, ZFP82, ZFP90, ZFP91, ZFP92, ZFPL1, ZFPM1, ZFPM2, ZFR, ZFR2, ZFX, ZFY, ZFYVE1, ZFYVE16, ZFYVE19, ZFYVE21, ZFYVE26, ZFYVE27, ZFYVE28, ZFYVE9, ZG16, ZG16B, ZGLP1, ZGPAT

Column: jitc-12-4-s003.pdf-441-ZGRF1
Genes (55): TMEM35B, ZBTB35, ZHX1, ZHX1-C8orf76, ZHX2, ZHX3, ZIC1, ZIC2, ZIC3, ZIC4, ZIC5, ZIK1, ZIM2, ZIM3, ZKSCAN1, ZKSCAN2, ZKSCAN3, ZKSCAN4, ZKSCAN5, ZKSCAN7, ZKSCAN8, ZMAT1, ZMAT2, ZMAT3, ZMAT4, ZMAT5, ZMIZ1, ZMIZ2, ZMPSTE24, ZMYM1, ZMYM2, ZMYM3, ZMYM4, ZMYM5, ZMYM6, ZMYND10, ZMYND11, ZMYND12, ZMYND15, ZMYND19, ZMYND8, ZNF10, ZNF100, ZNF101, ZNF106, ZNF107, ZNF112, ZNF114, ZNF117, ZNF12, ZNF121, ZNF124, ZNF132, ZNF133, ZNF134

Column: jitc-12-4-s003.pdf-442-ZNF135
Genes (51): ZNF136, ZNF138, ZNF14, ZNF140, ZNF141, ZNF142, ZNF143, ZNF146, ZNF148, ZNF154, ZNF155, ZNF157, ZNF16, ZNF160, ZNF165, ZNF169, ZNF17, ZNF174, ZNF175, ZNF177, ZNF18, ZNF180, ZNF181, ZNF182, ZNF184, ZNF185, ZNF189, ZNF19, ZNF195, ZNF197, ZNF2, ZNF20, ZNF200, ZNF202, ZNF205, ZNF207, ZNF208, ZNF211, ZNF212, ZNF213, ZNF214, ZNF215, ZNF217, ZNF219, ZNF22, ZNF221, ZNF222, ZNF223, ZNF224, ZNF225, ZNF226

Column: jitc-12-4-s003.pdf-443-ZNF227
Genes (50): ZNF229, ZNF23, ZNF230, ZNF232, ZNF233, ZNF234, ZNF235, ZNF236, ZNF239, ZNF24, ZNF248, ZNF25, ZNF250, ZNF251, ZNF253, ZNF254, ZNF256, ZNF257, ZNF26, ZNF260, ZNF263, ZNF264, ZNF266, ZNF267, ZNF268, ZNF273, ZNF274, ZNF275, ZNF276, ZNF277, ZNF28, ZNF280A, ZNF280B, ZNF280C, ZNF280D, ZNF281, ZNF282, ZNF283, ZNF284, ZNF285, ZNF286A, ZNF287, ZNF292, ZNF296, ZNF3, ZNF30, ZNF300, ZNF302, ZNF304, ZNF311

Column: jitc-12-4-s003.pdf-444-ZNF316
Genes (46): NOAZFP, ZNF317, ZNF318, ZNF319, ZNF32, ZNF320, ZNF322, ZNF324, ZNF324B, ZNF326, ZNF329, ZNF331, ZNF333, ZNF334, ZNF335, ZNF337, ZNF33A, ZNF33B, ZNF34, ZNF341, ZNF343, ZNF345, ZNF346, ZNF347, ZNF35, ZNF350, ZNF354A, ZNF354B, ZNF354C, ZNF358, ZNF362, ZNF365, ZNF366, ZNF367, ZNF37A, ZNF382, ZNF383, ZNF384, ZNF385A, ZNF385B, ZNF385C, ZNF385D, ZNF391, ZNF394, ZNF395, ZNF396

Column: jitc-12-4-s003.pdf-445-ZNF397
Genes (56): ZNF398, ZNF404, ZNF407, ZNF408, ZNF41, ZNF410, ZNF414, ZNF415, ZNF416, ZNF417, ZNF418, ZNF419, ZNF420, ZNF423, ZNF425, ZNF426, ZNF428, ZNF429, ZNF43, ZNF430, ZNF431, ZNF432, ZNF433, ZNF436, ZNF438, ZNF439, ZNF44, ZNF440, ZNF441, ZNF442, ZNF443, ZNF444, ZNF445, ZNF446, ZNF449, ZNF45, ZNF451, ZNF454, ZNF460, ZNF461, ZNF462, ZNF467, ZNF468, ZNF469, ZNF470, ZNF471, ZNF473, ZNF474, ZNF479, ZNF48, ZNF480, ZNF483, ZNF484, ZNF485, ZNF486, ZNF487

Column: jitc-12-4-s003.pdf-446-ZNF488
Genes (52): ZNF490, ZNF491, ZNF492, ZNF493, ZNF496, ZNF497, ZNF500, ZNF501, ZNF502, ZNF503, ZNF506, ZNF507, ZNF510, ZNF511, ZNF512, ZNF512B, ZNF513, ZNF514, ZNF516, ZNF517, ZNF518A, ZNF518B, ZNF519, ZNF521, ZNF524, ZNF525, ZNF526, ZNF527, ZNF528, ZNF529, ZNF530, ZNF532, ZNF534, ZNF536, ZNF540, ZNF541, ZNF543, ZNF544, ZNF546, ZNF547, ZNF548, ZNF549, ZNF550, ZNF551, ZNF552, ZNF554, ZNF555, ZNF556, ZNF557, ZNF558, ZNF559, ZNF559-ZNF177

Column: jitc-12-4-s003.pdf-447-ZNF560
Genes (54): ZNF561, ZNF562, ZNF563, ZNF564, ZNF565, ZNF566, ZNF567, ZNF568, ZNF569, ZNF57, ZNF570, ZNF571, ZNF572, ZNF573, ZNF574, ZNF575, ZNF576, ZNF577, ZNF578, ZNF579, ZNF580, ZNF581, ZNF582, ZNF583, ZNF584, ZNF585A, ZNF585B, ZNF586, ZNF587, ZNF587B, ZNF589, ZNF592, ZNF593, ZNF594, ZNF595, ZNF596, ZNF597, ZNF598, ZNF599, ZNF600, ZNF605, ZNF606, ZNF607, ZNF608, ZNF609, ZNF610, ZNF611, ZNF613, ZNF614, ZNF615, ZNF616, ZNF618, ZNF619, ZNF620

Column: jitc-12-4-s003.pdf-449-ZNF692
Genes (53): KRABD5, ZNF695, ZNF696, ZNF697, ZNF699, ZNF7, ZNF70, ZNF700, ZNF701, ZNF703, ZNF704, ZNF705A, ZNF705B, ZNF705D, ZNF705G, ZNF706, ZNF707, ZNF708, ZNF709, ZNF71, ZNF710, ZNF711, ZNF713, ZNF714, ZNF716, ZNF717, ZNF718, ZNF721, ZNF724, ZNF726, ZNF727, ZNF728, ZNF729, ZNF730, ZNF732, ZNF735, ZNF736, ZNF737, ZNF738, ZNF74, ZNF740, ZNF746, ZNF747, ZNF749, ZNF750, ZNF75A, ZNF75D, ZNF76, ZNF761, ZNF763, ZNF764, ZNF765, ZNF766

Column: jitc-12-4-s003.pdf-451-ZNF839
Genes (48): POLR1H, ZNF84, ZNF841, ZNF843, ZNF844, ZNF845, ZNF846, ZNF85, ZNF850, ZNF852, ZNF853, ZNF860, ZNF862, ZNF865, ZNF878, ZNF879, ZNF880, ZNF883, ZNF888, ZNF891, ZNF90, ZNF91, ZNF92, ZNF93, ZNF98, ZNF99, ZNFX1, ZNHIT1, ZNHIT2, ZNHIT3, ZNHIT6, ZNRF1, ZNRF2, ZNRF3, ZNRF4, ZP1, ZP2, ZP3, ZP4, ZPBP, ZPBP2, ZPLD1, ZPR1, ZRANB1, ZRANB2, ZRANB3, ZRSR2, ZSCAN1

Column: jitc-12-4-s003.pdf-452-ZSCAN10
Genes (38): ZSCAN12, ZSCAN16, ZSCAN18, ZSCAN2, ZSCAN20, ZSCAN21, ZSCAN22, ZSCAN23, ZSCAN25, ZSCAN26, ZSCAN29, ZSCAN30, ZSCAN31, ZSCAN32, ZSCAN4, ZSCAN5A, ZSCAN5B, ZSCAN9, ZSWIM1, ZSWIM2, ZSWIM3, ZSWIM4, ZSWIM5, ZSWIM6, ZSWIM7, ZSWIM8, ZUP1, ZW10, ZWILCH, ZWINT, ZXDA, ZXDB, ZXDC, ZYG11A, ZYG11B, ZYX, ZZEF1, ZZZ3

Column: jitc-12-4-s004.pdf-0-Names
Genes (37): BTF3L4, CSNK2A1, CTPS1, DDX20, DKC1, DNAJC9, DRAP1, EIF3F, EIF4B, GRWD1, GTF2E1, GTF3C4, H2AX, HARS1, HDAC2, IFRD2, LGALS1, LIG3, NACA, NIFK, PDE12, PRPF19, RBM28, RPL11, RPL24, RPL31, RPL5, RPS25, RPS29, RPS5, RUVBL1, SF3B4, SSRP1, THUMPD3, TRMT61A, UBE2H, WBP11

Column: jitc-12-4-s004.pdf-1-DDX5
Genes (41): BRIX1, BTF3, CAPRIN1, COPB2, DARS2, DDX1, DDX3X, EEF2, EIF2B4, EIF3J, EIF4G1, GNL1, GTF2F1, HNRNPM, IGF2BP3, LARP4, LSG1, MATR3, MRTO4, NONO, NOP56, PDCD4, POLD3, PRMT5, PRPF6, RCC2, RPS4X, RPS6, RTCB, SBDS, SEPSECS, SF3B2, SNRNP200, SNRPA, SNRPB, SNRPD1, SRP68, TRMT6, TSR1, U2AF2, YBX3

Column: jitc-12-4-s004.pdf-2-FIP1
Genes (41): ANP32B, ANP32E, AP3M1, CPSF6, DDX17, DDX6, DHX15, DIMT1, EFTUD2, EIF3B, EIF3CL, EIF3D, EIF3E, EIF3M, FEN1, G3BP2, GTPBP4, HNRNPU, ILF2, ILF3, LARP4B, LSM12, MKI67, NMD3, POLR2E, RPL15, RPL21, RPL9, RPLP0, RPS21, RPS23, RPS7, SART3, SRPK1, SRRT, STAU2, SUPT5H, TOP1, TOP2A, USP10, USP39

Column: jitc-12-4-s004.pdf-3-RPL23A
Genes (44): ATXN2L, COPA, CPSF7, CSNK2B, EIF3A, EIF3G, EIF3H, EIF3I, EIF3K, EIF3L, EIF5B, FAM120A, G3BP1, HNRNPC, HNRNPR, MSH6, NMNAT1, NOP58, NUCLEOLIN, NUDT21, NUFIP2, PA2G4, PABPC1, PRRC2C, RBMX, RPL10A, RPL17, RPL18A, RPL23, RPL3, RPL32, RPL34, RPL35, RPL7, RPL7A, RPLP1, RPLP2, RPS11, RPS17, RPS19, RPS2, TUFM, YBX1, ZNF622
